Paper: PMC10813616
Source: Rummagene, which extracts columns of genes from supplementary tables. Genes are given as human symbols even where the study used another organism, and not in the table's order.

Column: biomolecules-14-00028.nxml-Table_1-Mammals
Genes (21): CENPX SMC6 SMC5 PHF2 SMC3 CENPT HJURP CENPB SIRT1 DICER1 UBE2A SMC4 KAT2A CENPI PHF8 SMC1A CENPN KAT5 CENPA NCAPH SMC2

Column: biomolecules-14-00028.nxml-Table_2-Mammals
Genes (27): FANCM PCNA BLM HLTF XRCC3 POLD3 MUS81 BRCA2 RAD50 ATRX EXO1 DNA2 XRCC2 MRE11 BRCA1 RAD51 ATR CENPX PALB2 MSH2 ATRIP ERCC6L2 MSH3 RAD52 RAD51C PRMT5 SRRD
